Gene lists read by software from the paper's tables and supplementary files (Rummagene). Names were converted to human gene symbols, whatever the organism studied; row order is not kept.

Genes (9): IL6 GAPDH ACAN COL2A1 ADAMTS4 MMP13 PFKP ENO2 SLC2A1
Column: main.nxml-Table_1-Genes

Genes (11): EDN1 PFKP HK2 MAP2K1 SLC2A1 ENO2 TFRC EGLN1 NFKB1 IL6 PFKFB3
Column: main.nxml-Table_2-Upgenes_IL-1b-induced_chondrocyte

Genes (10): VEGFA CDKN1A ALDOC SLC2A1 PDK1 PFKL EIF4EBP1 PFKP PGK1 ENO2
Column: main.nxml-Table_2-Downgenes_Treatment_of_IL-1b_induced_chondrocytes_with_9B8

Paper: PMC11369415
